Paper: PMC3218296
Gene lists read by software from the paper's tables and supplementary files (Rummagene). Names were converted to human gene symbols, whatever the organism studied; row order is not kept.

Column: v1.xml-Table_IV-Gene
Genes (8): BDNF, GDNF, MBP, NEFL, NGF, NLGN1, PTN, VEGFA
